Paper: PMC8260770 (part 1 of 2)
Source: Rummagene, which extracts columns of genes from supplementary tables. Genes are given as human symbols even where the study used another organism, and not in the table's order.

Column: 41598_2021_93346_MOESM1_ESM.xlsx-Supplementary_Table_S2-Unnamed_2
Caption: Therefore, using the CoDeS3D algorithm26 (Methods), we integrated extensive chromatin interaction (Hi-C; Supplementary Table **S1**)  Supplementary Information
Genes (770): ABCF1, ABHD6, ABI1, ABI2, ABO, ACBD6, ACOX2, ACSL6, ACTA2, ACTN4, ACYP2, ADAM23, ADAMTS12, ADAMTS6, ADAMTS7, ADAT2, ADCY3, ADGRG6, ADGRL3, ADK, ADO, ADORA1, ADPRHL1, AFF3, AFG2A, AGER, AGFG1, AGPAT1, AKAP19, ALDH1A2, ALDH2, ALDH5A1, AMT, ANKFN1, ANKH, ANKMY1, ANKRD26, ANKRD35, ANKRD44, ANKRD55, ANKRD6, ANKS1A, ANO9, AP4M1, AP4S1, APBB2, APEH, APOBR, APOM, ARB2A, ARHGAP18, ARHGAP24, ARHGAP27, ARHGAP9, ARHGEF6, ARID4B, ARL17B, ARL4C, ARPP21, ARSG, ASB16, ASB3, ASB5, ASCC2, ATF6B, ATG16L1, ATP11A, ATP23, ATP2A1, ATP6V1H, ATP8A2, ATP8B1, ATP8B4, ATXN2L, BABAM2, BAG6, BBOF1, BBS9, BCAR1, BICC1, BICD1, BLTP1, BNC1, BRCC3, BRD7, BTN2A1, BTN2A2, BTN3A1, BTN3A2, BTN3A3, BTNL2, C16orf96, C1GALT1C1L, C1QTNF6, C1orf141, C2, C2CD4C, C2orf76, C4A, C4B, C8orf88, CAB39, CABP7, CACNB1, CAMKV, CAMSAP2, CAND2, CAPN9, CARD9, CBX8, CCBE1, CCDC77, CCHCR1, CCL23, CCNY, CCR2, CD226, CD247, CD300A, CD37, CDC42SE2, CDH17, CDH3, CDHR4, CDK15, CDKN1A, CDSN, CENPO, CENPW, CEP128, CFDP1, CHD9, CHRDL2, CHRNB1, CIRSR, CLEC12A, CLEC12B, CLEC16A, CLEC2B, CLEC2D, CLIC1, CLN3, CLNS1A, CNTROB, COL18A1, COLEC10, COQ5, CPEB4, CPED1, CPNE4, CPVL, CRHR1, CRKL, CRPPA, CSAD, CST6, CTDP1, CTIF, CTLA4, CTSH, CUL4B, CUL5, CYP21A2, CYP27B1, DAB2IP, DAG1, DCAF5, DCLRE1B, DDAH2, DGKB, DIPK1A, DLC1, DLG5, DNAJC27, DNASE1L3, DNM2, DOCK3, DOK6, DOT1L, DPH6, DSP, DTWD2, DUS2, DYNLL1, EEF1AKMT3, EFCAB5, EFNB3, EFR3B, EFS, EIF3C, ELAVL4, ELOA, ELOVL5, ENTR1, ENTREP2, EP400, EPB41L1, EPHB2, EPS8L2, ERAP1, ERAP2, ERBB2, ERCC6L2, ERI2, ETS2, ETV6, EYA2, F13B, F8, FAM13A, FAM13B, FAM149B1, FAM186A, FAM194C, FAM227A, FAM3A, FAM81A, FARS2, FBXL20, FBXW11, FCRL1, FCRL3, FGF22, FGGY, FIGNL1, FKBP5, FKRP, FLOT1, FLVCR1, FMNL1, FMNL2, FOCAD, FOSL2, FRMD4A, FUNDC2, FUT2, GABBR1, GABBR2, GALNT6, GLE1, GLG1, GMDS, GMEB2, GMPPB, GNAI3, GOLPH3, GPANK1, GPATCH2, GPATCH2L, GPC5, GPR176, GPR35, GPSM1, GPX1, GRB14, GRIA1, GRIA4, GRID2IP, GRM8, GSDMA, GSDMB, HBS1L, HDAC8, HERC6, HFE, HIC1, HIF1A, HIVEP2, HK2, HLA-A, HLA-B, HLA-C, HLA-DMA, HLA-DMB, HLA-DOB, HLA-DPA1, HLA-DPB1, HLA-DQA1, HLA-DQA2, HLA-DQB1, HLA-DQB2, HLA-DRA, HLA-DRB1, HLA-DRB5, HLA-F, HLA-G, HMGN4, HNRNPM, HOXA1, HOXA5, HOXA6, HOXA7, HPS1, HPSE2, HRH1, HYCC1, ICAM5, IFIH1, IFT80, IGF2, IGF2BP2, IKZF3, IKZF4, IL18R1, IL18RAP, IL27, IL2RA, IL33R, INKA1, INPP5E, INTS2, IP6K1, IP6K2, IPCEF1, ITGA11, ITPK1, ITPR1, ITSN1, IZUMO1, JAKMIP1, JAZF1, JDP2, JPH3, KANK1, KANSL1, KAZN, KCNAB3, KCNE4, KCNG3, KCNH1, KCNJ3, KCTD3, KCTD6, KDM6A, KHDRBS2, KIAA2012, KIF13A, KIF18A, KIF5A, KLC1, KLHDC8B, KLHL32, KLRB1, KLRF1, KRT24, LAGE3, LAMP1, LAT, LBP, LHFPL2, LIME1, LIPJ, LIX1, LMBRD2, LNPEP, LONRF2, LPAR3, LPP, LRBA, LRFN2, LRG1, LRP6, LRRC10B, LRRC37A, LRRC37A3, LRRFIP2, LRRN2, LTA4H, LY6G5B, LY6G6C, MACROD2, MADCAM1, MAGI3, MALT1, MAMSTR, MAP3K20, MAP3K4, MAP3K7CL, MAPK10, MAPK13, MAPK14, MAPT, MATCAP2, MED24, MEF2A, MEIKIN, MERTK, METTL1, METTL15, MFAP3, MFF, MFSD2A, MGLL, MICA, MICAL3, MICB, MIER2, MINDY4, MINK1, MMP25, MORF4L1, MORN3, MPPED1, MPPED2, MRE11, MSH3, MSH5, MSI1, MST1, MST1R, MTA3, MTMR3, MTUS1, MTUS2, MUC7, MYO1A, MYO5A, NACC1, NBEAL1, NCOA1, NCOR1, NEBL, NEMP1, NFATC2IP, NFIB, NFKBIL1, NICN1, NIPSNAP1, NKX2-3, NLGN2, NLRP1, NME6, NMT1, NOL4L, NOSTRIN, NOTCH4, NPAS2, NPIPB6, NPIPB7, NPIPB8, NRIP1, NSF, NSRP1, NT5DC3, NTM, NTN1, NTN5, NUMB, NUPR1, OR2B8, OR2H2, OR51E2, ORMDL3, OS9, P3H1, P4HA2, PARM1, PARN, PARP10, PASK, PAXBP1, PBX3, PCGF2, PCP4, PDHB, PDHX, PDK1, PDLIM4, PDSS2, PELI2, PEX11G, PFKFB3, PGAP3, PGM1, PGM2, PHACTR2, PHLDB1, PHTF1, PI4KA, PIP4K2C, PKD2L1, PKHD1L1, PLA2G4C, PLCL1, PLEKHA6, PLEKHA7, PLEKHH2, PLEKHM1, PLEKHM2, PLPP4, PLXNA3, PLXNA4, PMPCA, PNMT, POLR3B, POP5, POU5F1, PPIG, PPM1H, PPP1R11, PPP1R18, PPP1R1A, PPP1R1B, PPP2R5C, PPP3CA, PPTC7, PRICKLE2, PRIM1, PRKAR1B, PRKD2, PROM1, PRPF39, PRR5L, PRRT1, PRSS16, PRUNE2, PSD3, PSKH1, PSMB9, PSMD3, PSORS1C1, PSORS1C2, PTCHD4, PTEN, PTGER4, PTGFRN, PTPN2, PTPRG, PTPRK, PXK, QRFPR, QRICH1, QTRT2, R3HDM2, RAB27A, RAB27B, RAB3GAP2, RAB5B, RABEP2, RABGEF1, RAC2, RAD52, RALGAPA1, RANBP17, RAPGEF4, RASAL2, RASGRP1, RASIP1, RBFOX1, RBM15B, RBM17, RBM6, RBPJ, RBPMS, RCC2, RCN1, RELN, RFFL, RGS1, RHOA, RIT2, RMI2, RNF10, RNF123, RNF213, RNF38, RNF39, RNF5, RORA, RPH3AL, RPP14, RPP21, RPS26, RTEL1, RUNDC1, SACK1E, SAMD12, SAMD3, SAMM50, SAP30BP, SARNP, SBK1, SCTR, SDC1, SEC14L3, SEC16A, SEMA3A, SERPIND1, SFTA2, SGF29, SGSM1, SH2B1, SH3BP5L, SH3D19, SH3KBP1, SHC2, SHTN1, SIL1, SIRPB1, SKAP2, SKIC2, SLA, SLC1A5, SLC22A23, SLC22A4, SLC22A5, SLC25A11, SLC25A24, SLC26A8, SLC27A6, SLC29A1, SLC2A4RG, SLC35A3, SLC35F1, SLC37A1, SLC39A14, SLC39A7, SLC39A9, SLC4A4, SLC5A5, SLC9A4, SLC9A7, SLC9A8, SLIT2, SMAD3, SMAP1, SMAP2, SMARCA2, SMARCE1, SMPD3, SNAP29, SNAPC4, SNX6, SOAT2, SORBS1, SORBS2, SPC25, SPECC1L, SPHK2, SPNS1, SPPL2C, SPRY3, STARD3, STMN3, STOX2, STPG2, STRN4, STXBP5L, SUGP1, SULT1A1, SULT1A2, SUOX, SURF1, SUSD6, SYN3, SYT10, SYT9, TAB3, TAF4B, TAFA2, TAGAP, TAOK3, TAP1, TAP2, TAPT1, TCAP, TCEANC2, TCF25, TEAD1, TENM2, TH, THBS4, THEMIS, THOC5, THSD7B, TLR8, TM4SF20, TMA7, TMCC1, TMCC3, TMEM116, TMEM132D, TMEM164, TMEM170A, TMEM182, TMEM60, TMLHE, TMPRSS3, TNFRSF6B, TNFSF15, TNPO1, TNS2, TP53BP1, TRHDE, TRIM27, TRIM31, TRIM40, TSBP1, TSFM, TTC28, TUBA4A, TUFM, TULP4, TYK2, UBA7, UBAC2, UBASH3A, UBE2F, UBR5, UCK2, UGT3A1, UNC79, UQCR10, USP47, USP48, USP6, VARS1, VARS2, VAV3, VBP1, VPS11, VPS39, VPS45, VPS53, VRK2, VWA3B, WDR49, WDR6, WHR1, WIF1, WNK1, WNT3, WWOX, XKR6, XRCC4, XRCC6, YAF2, ZAP70, ZBED4, ZBTB16, ZBTB41, ZC3H13, ZEB1, ZEB2, ZFAND4, ZFC3H1, ZFP57, ZGLP1, ZHX2, ZKSCAN3, ZKSCAN4, ZMAT4, ZMAT5, ZNF165, ZNF174, ZNF25, ZNF292, ZNF322, ZNF33A, ZNF438, ZNF493, ZNF525, ZNF536, ZNF589, ZNF740, ZPBP2, ZRANB3, ZSCAN23, ZSCAN26, ZSCAN31

Column: 41598_2021_93346_MOESM1_ESM.xlsx-Supplementary_Table_S3-Unnamed_2
Caption: Therefore, using the CoDeS3D algorithm26 (Methods), we integrated extensive chromatin interaction (Hi-C; Supplementary Table **S1**)  Supplementary Information
Genes (1276): AAK1, AARD, ABCB9, ABCC5, ABCD3, ABCF1, ABHD18, ABO, ACADS, ACP2, ACSF2, ACTR3C, ADAM12, ADAMTS17, ADAMTS9, ADARB1, ADCK2, ADCY5, ADD1, ADGRF1, ADGRL2, ADK, AEBP2, AFG1L, AFG2A, AFG3L2, AGAP3, AGAP5, AGER, AGMO, AGPAT1, AGR2, AGTR1, AHCY, AHCYL2, AK5, AK8, AKR1E2, AKTIP, ALDH1A2, ALDH2, ALKBH5, ANK1, ANK3, ANKDD1B, ANKFN1, ANKFY1, ANKH, ANKRD34B, ANKRD36, ANKRD44, ANKS1A, ANO6, ANO9, ANPEP, AOC1, AP3S2, AP5B1, APIP, APOBEC3C, APOBEC3D, APOBEC3F, APOBEC3G, APOBEC3H, APOM, APTX, ARAP1, ARG1, ARG2, ARHGAP12, ARHGAP24, ARHGAP32, ARHGDIG, ARHGEF18, ARHGEF28, ARL6IP4, ARMC10, ARMH1, ARMS2, ARPIN, ARRDC4, ARSK, ASB4, ASCC3, ASIP, ATAD1, ATAD5, ATE1, ATG16L1, ATG5, ATP13A1, ATP1B2, ATP2A1, ATP2A3, ATP2B4, ATP5MC1, ATP6V0B, ATP6V1G2, ATP8A1, ATP8A2, ATRAID, ATRN, ATXN1, ATXN2, ATXN2L, AUTS2, B3GALNT2, B3GALT5, BACH1, BAG6, BAIAP2L1, BAZ2B, BBS7, BCAR1, BCL2, BCL2L11, BCOR, BDH2, BDP1, BECN1, BHLHE41, BHMT, BHMT2, BLK, BLOC1S2, BLTP1, BLTP3A, BMP6, BMP8A, BOP1, BPTF, BRINP1, BSND, BTAF1, BTBD10, BTBD16, BTN3A1, BTNL2, C11orf21, C12orf43, C1GALT1, C1QTNF4, C20orf203, C2CD4A, C4A, C4B, C4orf33, CACNA1C, CACNA1D, CACNA1G, CACNA1H, CADPS2, CALCB, CALCOCO2, CALR, CAMK1D, CAMK2B, CAMK2G, CAMKMT, CAMKV, CAPN3, CARD9, CARS1, CASKIN2, CAVIN1, CCDC102B, CCDC12, CCDC134, CCDC24, CCDC47, CCDC62, CCDC66, CCDC92, CCDC9B, CCHCR1, CCL5, CCN4, CCND2, CCNE2, CCNH, CCNT2, CCPG1, CCSAP, CD101, CD79B, CD99, CDC26, CDC5L, CDH20, CDH7, CDHR4, CDK2AP1, CDK5RAP1, CDK5RAP3, CDK8, CDKN2C, CDS1, CDSN, CEBPG, CELF2, CENPE, CENPU, CENPW, CEP128, CEP170, CEP41, CEP68, CEP85, CES4A, CFAP99, CFDP1, CHADL, CHCHD3, CHD7, CHID1, CHMP4B, CHMP7, CHRNA7, CHRNB1, CHST1, CISD2, CKB, CLDN23, CLEC18A, CMSS1, CNTNAP1, COA8, COBLL1, COL21A1, COL22A1, COLGALT1, COMMD10, COMMD5, COMMD7, COPG2, COPZ2, COX7B2, CPA4, CPA5, CPEB3, CPEB4, CPM, CPN1, CPSF1, CRACR2B, CREBRF, CRHR2, CRTAC1, CRTAM, CSMD1, CSPP1, CTIF, CTNNB1, CTSB, CTTNBP2, CTXND1, CUL1, CWF19L1, CWH43, CYB561, CYB5D2, CYP19A1, CYP21A2, DACH1, DBT, DCAF12, DCAF16, DCAF7, DCDC1, DCLK2, DCUN1D4, DDAH2, DDX42, DENND1A, DENND2B, DESI1, DEUP1, DGCR2, DGKB, DGKQ, DHFR, DIP2B, DIPK1A, DIPK2A, DIS3L2, DLG4, DMGDH, DMPK, DMRTA2, DNAH1, DNAH10, DNAH7, DNAH9, DNAJA2, DNASE1, DNASE1L2, DNASE2, DNER, DNLZ, DNM1, DNMBP, DNMT3B, DOC2A, DPCD, DPF1, DPF3, DPH6, DPP10, DRC3, DRC7, DRG2, DSC1, DSCAM, DSG2, DST, DTD1, DUSP9, DYSF, EBF1, EEA1, EEF1G, EEFSEC, EFHC2, EFNB2, EGLN3, EHBP1L1, EHD4, EIF2B4, EIF2S2, EIF3E, EIF5A2, ELMO1, ELP6, EMC8, EMILIN3, EML2, EMSY, ENOX2, ENPP4, ENPP5, ENTR1, EPB41, EPN3, ERGIC2, ERI1, ERLIN1, ERN1, ESYT3, ETV1, ETV5, EVA1A, EVI5, EVI5L, EXOC6B, EXOG, EXOSC6, EXOSC9, EYA2, EZH1, FAAH2, FAH, FAIM, FAM120B, FAM135A, FAM13A, FAM149B1, FAM167A, FAM171A1, FAM180B, FAM234A, FAM89B, FANCA, FARS2, FARSA, FBRSL1, FBXL13, FBXL22, FBXO15, FBXO38, FBXW7, FCHSD2, FDFT1, FGF11, FGFR1OP2, FGFR2, FGFR4, FHIP1A, FIG4, FILIP1L, FKBP5, FKBP7, FMN1, FMNL2, FMO1, FMO4, FNBP4, FNDC4, FOLH1, FOXO3, FRRS1L, FTO, FTSJ3, GABRA1, GABRA4, GABRR1, GAK, GALNT17, GAS2, GAS7, GATC, GBP2, GCC1, GCDH, GCFC2, GCK, GCKR, GCNT4, GDPD3, GEMIN5, GET1, GFRA2, GGA3, GGCT, GINS2, GINS4, GIPR, GLI3, GLIS3, GLP2R, GLT1D1, GLYCTK, GMPPB, GNAS, GNG13, GNL3, GOLT1B, GPAT4, GPATCH8, GPC3, GPC5, GPD1L, GPN1, GPR107, GPRIN3, GPSM1, GPT, GRAMD2A, GRB14, GRB2, GREB1L, GRK4, GRK5, GSK3B, GSTCD, GTF2IRD1, GUCY1A1, GXYLT2, HACD4, HAUS6, HCN1, HDDC3, HELZ, HERC1, HFE, HHEX, HID1, HKDC1, HLA-B, HLA-C, HLA-DMA, HLA-DOB, HLA-DQA1, HLA-DQA2, HLA-DQB1, HLA-DQB2, HLA-DRA, HLA-DRB1, HLA-DRB5, HLA-G, HMG20A, HOXB2, HOXC6, HPCAL4, HPGD, HSD17B1, HSD17B12, HSD17B3, HSD17B4, HSF1, HTR3D, HYAL3, ICAM2, IDUA, IFT38, IFT80, IGF2BP2, IGFN1, IGHMBP2, IKBKE, IL17REL, IL20RA, IL27, IL36B, IMMP1L, IMP3, INAFM2, INHBB, INKA1, INO80E, INPP5B, INPP5D, INPP5E, INPP5F, INTS8, IPO11, IQCH, IRAK1BP1, IRS1, ITGB5, ITGB6, ITGBL1, ITIH4, ITPA, ITPKA, IVD, JAK2, JAKMIP1, JAZF1, JCAD, JMJD7, JMY, JPH2, KCNAB1, KCNJ11, KCNK17, KIAA0319L, KIDINS220, KIF13A, KIF1B, KIF21A, KIF6, KIFC2, KLC1, KLF1, KLF14, KLF8, KLHL18, KLHL42, KLK3, KMT5A, KPNA2, KRTCAP3, KSR1, KSR2, L2HGDH, L3MBTL2, L3MBTL3, LAMA1, LARGE1, LAT, LCA5L, LDLRAD4, LETMD1, LGR6, LHFPL2, LHFPL6, LIMCH1, LIMK2, LINGO1, LITAF, LIX1, LKAAEAR1, LLGL2, LPIN2, LPL, LRMDA, LRP1B, LRP4, LRPAP1, LRRC14, LRRC17, LRRC20, LRRC4, LRRC46, LRRC49, LRRC4B, LRRC61, LRRC8E, LRRFIP1, LST1, LTBP3, LTK, LY6G5C, LY75, MACF1, MADD, MAGEC3, MAGEH1, MAGI3, MALRD1, MAN2A2, MAN2C1, MANBA, MANSC4, MAP1LC3A, MAP2K5, MAP3K1, MAP3K11, MAP3K3, MAPK10, MAPK13, MAPK14, MAPK3, MAPK8IP1, MAPKBP1, MAPT, MARK3, MBNL1, MCC, MCCC2, MCM6, ME3, MECOM, MED13, MED14, MED23, MEI1, MEI4, MERTK, MESP1, MEST, METTL15, MFHAS1, MGAT4C, MICA, MICB, MIF4GD, MISO1, MLEC, MMP16, MON2, MPHOSPH9, MPP4, MRAS, MRGPRD, MRGPRF, MROH1, MROH6, MRPL10, MRPL19, MRPL21, MRPL45, MRPS30, MRPS7, MRTFB, MS4A7, MSH3, MSRA, MST1, MST1R, MTCH2, MTHFD1L, MTMR9, MTRFR, MTURN, MTUS1, MUC22, MUSTN1, MVP, MYBPC3, MYCBP2, MYO15A, MYO15B, MYO1B, MYO1E, MYOF, MYOZ1, MYT1, NAA35, NAALAD2, NAGLU, NAP1L4, NAPEPLD, NASP, NAV2, NBDY, NBEAL2, NCR3LG1, NDUFA3, NDUFAF1, NDUFAF6, NDUFAF7, NDUFB2, NDUFS3, NEBL, NEDD4L, NEGR1, NEIL1, NEIL2, NEK4, NFASC, NFAT5, NFATC2IP, NFATC3, NIM1K, NIPBL, NKX6-3, NLGN1, NLRC3, NLRP1, NME8, NME9, NMI, NMNAT2, NNT, NOB1, NOTCH2, NOTCH4, NOX4, NPAT, NPC2, NPIPB15, NPIPB7, NPIPB8, NPRL3, NPTN, NR1H3, NR3C1, NR3C2, NRBP1, NSG1, NSMCE2, NT5DC2, NTM, NTMT1, NTNG1, NUCB2, NUDCD3, NUDT2, NUDT3, NUDT5, NUDT6, NUP133, NUP160, NUP85, NUPR1, NUS1, OCIAD1, OCLN, OGFOD2, OLA1, OLR1, ONECUT1, ONECUT3, OPRL1, OSBPL7, OSER1, OTULINL, OXA1L, OXCT2, P2RX2, P2RX3, P2RX4, PABPC4, PACRG, PAFAH2, PAK4, PALM, PALM2AKAP2, PAM, PAPSS1, PARPBP, PBRM1, PBX3, PCBD2, PCCB, PCED1A, PCM1, PCSK5, PCSK6, PDE2A, PDE8B, PDGFC, PDHX, PDIA2, PDILT, PDLIM5, PDZD2, PEAK1, PELO, PEPD, PFN2, PHACTR1, PHF24, PHKB, PHKG1, PHLDA2, PICK1, PIERCE2, PIGB, PIK3CB, PIM3, PISD, PITPNM2, PKHD1L1, PKP4, PLA2G3, PLA2G4B, PLA2R1, PLAU, PLCG2, PLCH1, PLEKHA1, PLEKHA3, PLEKHH2, PLEKHH3, PLPP1, PM20D1, PM20D2, PMM2, PMPCA, PNPLA3, PNPO, POC1A, POC5, POFUT2, POFUT4, POLE, POLR1H, PON1, PON2, PON3, POP5, POU5F1, PPARG, PPIF, PPM1G, PPP1R14C, PPP1R16A, PRAG1, PREX2, PRIMPOL, PRKACB, PRKCG, PROZ, PRPF31, PRR14L, PRR29, PRRC1, PRRT1, PRSS3, PSD3, PSMC3, PSMC3IP, PSMC5, PSORS1C1, PSORS1C2, PSTPIP1, PTCH1, PTGFRN, PTGR1, PTH1R, PTK2B, PTPN12, PTPN23, PTPN9, PTPRB, PTPRE, PXYLP1, PYROXD1, RAB11FIP1, RAB11FIP4, RAB1A, RAB27A, RAB28, RABEP2, RAD23B, RAD51B, RAI14, RAMP2, RANGAP1, RAP1B, RAP1GAP, RAPGEF2, RAPSN, RARRES2, RASA4, RASA4B, RASGRP1, RBL2, RBM38, RBM43, RBM44, RBM5, RBM6, RBPMS, RCCD1, RCOR1, RCVRN, RDH10, RDH5, RECQL5, REEP3, REPIN1, RERE, RERG, RETREG3, RFC5, RFLNA, RFT1, RFTN1, RFX2, RFX3, RGS11, RGS14, RGS17, RGS19, RGS7, RHBDD2, RHOJ, RIF1, RILPL2, RIOK1, RMI2, RNASEH2C, RNF123, RNF185, RNF187, RNF24, RNF5, RNF6, ROBO1, RP1L1, RPAP1, RPGRIP1L, RPL13, RPL22L1, RPL8, RPLP0, RRM1, RSL24D1, RTBDN, SAE1, SAMM50, SAT2, SAV1, SAXO1, SBF2, SBK1, SBNO1, SCAP, SCARB1, SCD, SCD5, SCFD2, SCN2A, SCRN2, SCUBE2, SCX, SDHAF4, SDK1, SEC16A, SEC24C, SEC61A2, SELENOM, SEMA6D, SENP2, SENP3, SETD2, SETD9, SEZ6L, SFI1, SFMBT1, SFTA2, SFXN5, SGCB, SGF29, SGK3, SGSM2, SH2B1, SH2B3, SH3BGR, SH3BP2, SHB, SHBG, SHISAL1, SHISAL2A, SHQ1, SHROOM2, SHROOM3, SHROOM4, SIN3A, SIX2, SIX5, SKIC2, SKOR1, SLC11A2, SLC12A8, SLC1A6, SLC22A3, SLC24A3, SLC26A1, SLC26A8, SLC2A1, SLC2A2, SLC35D4, SLC35F3, SLC36A4, SLC38A11, SLC38A7, SLC39A13, SLC41A3, SLC44A2, SLC4A4, SLC67A1, SLC7A7, SLCO4C1, SLCO6A1, SLIT3, SLX4, SLX4IP, SMARCD2, SMCO4, SMIM29, SMIM43, SMOC2, SMURF1, SNAP25, SND1, SNF8, SNRPC, SNRPD2, SNTB1, SNTB2, SNUPN, SNX11, SNX14, SNX17, SNX29, SNX32, SNX33, SORCS1, SOX7, SP140, SP6, SPATA18, SPATA20, SPATA31H1, SPDYE6, SPECC1, SPEG, SPIDR, SPIN1, SPIN2B, SPIN3, SPNS1, SPOCK3, SPPL3, SPTBN5, SRBD1, SREBF1, SRGAP2, SRR, SRSF12, SSPN, SSR1, ST6GAL1, STARD10, STIMATE, STK32B, STMND1, STRADA, SUCLA2, SUGCT, SULT1A1, SULT1A2, SULT4A1, SUPT20H, SUPT3H, SURF1, SUSD4, SUSD6, SVEP1, SYCE2, SYCP2, SYK, SYMPK, SYN2, SYNDIG1L, SYNE2, SYT2, SYT7, TACR1, TAF1B, TAFA1, TANC1, TAP2, TASP1, TATDN1, TBC1D22A, TBC1D23, TBC1D4, TBC1D8, TBCD, TBCE, TBCK, TBX6, TBXAS1, TCEA2, TCERG1L, TCF19, TCF7L2, TDRD3, TEAD4, TEF, TENM3, TESMIN, TFAP2B, TFDP2, TGFBR2, TH, THADA, THOC7, TIAM1, TIGAR, TIPIN, TJP1, TJP2, TLCD3B, TLCD4, TMC4, TMEM116, TMEM129, TMEM131L, TMEM150C, TMEM163, TMEM170A, TMEM175, TMEM176A, TMEM176B, TMEM178B, TMEM184B, TMEM219, TMEM230, TMEM238L, TMEM94, TMPRSS11E, TNC, TNFAIP6, TNFSF12, TNNI2, TNPO3, TOGARAM2, TOM1L2, TOX, TP53INP1, TP63, TPCN2, TRAP1, TRIM9, TRMT61A, TRMT9B, TRPV2, TSKS, TSPAN13, TSPAN15, TSPAN3, TSPAN8, TSR1, TTC7A, TTLL11, TTLL6, TTN, TTPA, TTYH2, TUBG1, TUBG2, TUFM, TXNDC15, TYRO3, UBA7, UBE2D3, UBE2E2, UBE2F, UBE2G1, UBE2H, UBE2R2, UBE2Z, UBE3C, UBLCP1, UBQLN2, UBR2, UGGT1, ULK2, UMAD1, UNC45A, UQCC1, USP12, USP20, USP40, USP48, USP51, UTP14C, UVSSA, VARS2, VAT1L, VCL, VPS13A, VPS13C, VPS13D, VPS33B, VPS50, VSTM4, WAPL, WDR12, WDR20, WDR33, WDR59, WDR6, WDR7, WFS1, WNT7B, WRAP73, WSB2, WSCD2, WWOX, XKR6, XPO6, XRCC3, XYLT1, YPEL1, YPEL3, YTHDC2, YWHAH, ZBTB20, ZBTB32, ZBTB38, ZBTB46, ZC3H11B, ZC3H6, ZEB1, ZFAND3, ZFAND6, ZFHX4, ZFTRAF1, ZFYVE21, ZKSCAN4, ZNF177, ZNF215, ZNF223, ZNF236, ZNF250, ZNF251, ZNF3, ZNF34, ZNF343, ZNF347, ZNF365, ZNF407, ZNF438, ZNF507, ZNF517, ZNF565, ZNF622, ZNF664, ZNF665, ZNF7, ZNF703, ZNF724, ZNF740, ZNF775, ZNF780B, ZNF84, ZNF98, ZSWIM8, ZZEF1

Column: 41598_2021_93346_MOESM1_ESM.xlsx-Supplementary_Table_S4-Unnamed_13
Caption: Therefore, using the CoDeS3D algorithm26 (Methods), we integrated extensive chromatin interaction (Hi-C; Supplementary Table **S1**)  Supplementary Information
Genes (677): ABCB10, ABCB9, ABCC5, ABI3BP, ABL1, ABO, ACE, ACHE, ACOT13, ACSL1, ADAD1, ADAMTS17, ADAMTS20, ADAMTS9, ADARB1, ADCY5, ADCY7, ADGRL2, AFF3, AGAP1, AGMO, AGTR2, AKAIN1, AKAP6, ALCAM, ALDH7A1, ANK1, ANK3, ANKFN1, ANKH, ANKRD30A, ANKRD34C, ANKRD55, ANO4, ANXA2, AOC1, AP3B1, AP3S2, ARAP1, ARHGEF3, ARID1B, ARL15, ARL5B, ARL8B, ARL9, ASB3, ASCC2, ASCL2, ASTN1, ATG16L1, ATP1B2, ATP2A1, ATP8B2, ATXN1, ATXN2L, ATXN7, AUTS2, BACH2, BCAR1, BCL11A, BCL2, BCL2L11, BCL2L15, BCL9, BDP1, BEND3, BEST3, BICC1, BMP7, BNIPL, BOP1, BPTF, BRAF, BTN3A1, BTNL2, C17orf58, C1QTNF6, C2CD4A, C2CD4B, C6orf118, CABLES2, CACNA2D1, CACNA2D3, CALCOCO2, CAMK2G, CAMKK2, CAPN9, CAPSL, CARD9, CCDC102A, CCDC149, CCDC77, CCDC85A, CCN4, CCND1, CCND2, CCNQ, CCR5, CCR7, CD226, CD40LG, CD69, CDC123, CDH4, CDK18, CDKAL1, CDKN1B, CDKN2A, CDKN2B, CEBPB, CELF1, CELSR1, CENPW, CEP68, CFAP77, CHCHD6, CHUK, CILP2, CISD2, CLEC14A, CLEC16A, CLMB, CLN8, CMIP, CNKSR2, CNTLN, COBL, COBLL1, COL4A3, COMMD7, COMMD9, CPA6, CPED1, CPQ, CPT1A, CR2, CRB1, CRHR2, CRTAC1, CRY2, CRYBA2, CSAD, CSMD1, CTBP1, CTLA4, CTRB1, CTSH, CTTNBP2, CUX2, CYRIA, CYTIP, CYTL1, DAAM1, DAG1, DARS1, DCD, DDX18, DENND2C, DEPDC5, DEXI, DGKB, DGKD, DLG2, DMGDH, DMRTA1, DNER, DSTYK, DTNA, DTNB, DUSP9, EBF1, EFNB2, EGFLAM, EHMT2, EIF2S2, EIF4E3, EIPR1, ELAVL2, ELFN1, ELL2, EML4, ENTREP1, EP300, EPC2, ERAP2, ERBB3, ERI3, ETS1, ETV1, EYA2, F13B, FAF1, FAM13A, FAM167A, FAM234A, FAM241B, FARSA, FBRSL1, FBXL13, FBXL7, FBXO33, FCRL3, FGF14, FLI1, FNBP1, FOCAD, FOSL2, FOXP1, FREM2, FRY, FSTL5, FTO, FUT2, FYB2, GABRG3, GABRR1, GALNT13, GALNT17, GATA3, GCC1, GCK, GCKR, GFI1, GIMAP1-GIMAP5, GIP, GIPR, GLI2, GLIS3, GLP2R, GLRA3, GNAS, GNG4, GNG7, GNPDA2, GP2, GPR183, GPR35, GPR55, GPSM1, GRB14, GRIK1, GRK3, GRK5, GRM5, GRP, HACE1, HAUS6, HECTD4, HECW1, HHEX, HLA-B, HLA-C, HLA-DOB, HLA-DQA1, HLA-DQA2, HLA-DQB1, HLA-DRB1, HMG20A, HMGA1, HMGA2, HMGB1, HNF1A, HNF1B, HNF4A, HORMAD2, HP, HPCAL1, HSD17B12, HTT, HUNK, ICOSLG, IFIH1, IFT38, IGF2BP2, IGF2BP3, IGFBP2, IKZF1, IKZF3, IKZF4, IL10, IL12B, IL13RA1, IL18R1, IL2, IL20RA, IL21, IL23R, IL27, IL2RA, IL2RB, IL36B, IL5, IL7R, IMPA2, INAFM2, INS, INS-IGF2, INSR, INTS8, IRS1, IRS2, ITGA1, ITPR2, JADE2, JAG1, JAK2, JAKMIP1, JAZF1, JMJD1C, KCNB2, KCNG1, KCNJ11, KCNK16, KCNQ1, KCNQ3, KCNU1, KIF11, KIF18A, KIF2B, KIF9, KL, KLF14, KLHL42, KSR2, LAMA1, LARGE1, LCORL, LIMS2, LINGO2, LMO7, LPAR3, LPIN2, LPL, LPP, LRFN2, LRP1B, LRRK2, LTK, LURAP1L, LYPLAL1, MACF1, MACROD2, MAEA, MAGEC3, MAGI1, MAGI2, MAGI3, MAP1B, MAP2K5, MAP2K7, MAP3K1, MAP3K11, MAPK14, MARK3, MASP1, MBLAC1, MBNL1, MC4R, MCM6, METTL15, MICAL3, MINDY1, MINDY4, MLX, MNX1, MPHOSPH9, MRPL12, MRPL19, MRPS30, MSH3, MSRA, MTAP, MTCL3, MTMR3, MTNR1B, MTSS1, MUC7, MYL2, MYO1E, NAA25, NAAA, NAV3, NEUROG3, NF1, NFAT5, NFATC2, NFKBIL1, NIPSNAP2, NKX2-2, NKX2-3, NLGN1, NOD2, NOTCH1, NOTCH2, NOX4, NRXN1, NRXN3, NSG1, NTRK2, NTRK3, NUDT6, NUP210, NUS1, NXN, OAS1, OASL, OLA1, ONECUT1, ORMDL3, OSBPL1A, OSBPL3, OSBPL7, P2RX3, PABPC4L, PACRG, PALD1, PALLD, PAM, PAPLN, PATJ, PAX4, PAX5, PBX4, PCBD2, PCDH10, PCDH17, PCGF3, PCNX2, PCSK6, PDE3A, PDE3B, PDGFC, PDHX, PDK1, PDSS2, PEPD, PEX5L, PFKFB3, PGM1, PHACTR2, PI4KA, PIEZO2, PIK3R1, PIM3, PINX1, PITPNM2, PLCB3, PLEKHA1, PLEKHA7, PLS1, PNPLA3, POC5, POFUT2, PON2, POU2F1, POU5F1, PPARA, PPARD, PPARG, PPIL2, PPP4R3A, PRAG1, PRC1, PRKAG2, PRKCQ, PRM1, PROX1, PRPF31, PRRX1, PSD3, PSMD6, PSMG1, PTEN, PTGER4, PTGFRN, PTH1R, PTPN2, PTPN22, PTPN23, PTPN3, PTPN9, PTPRD, PTPRM, PTPRN2, PTPRS, PURG, QKI, QRFPR, QSER1, RAB11FIP3, RAD51B, RAI1, RALY, RASA1, RASGRP1, RBBP8NL, RBFOX1, RBM19, RBM6, RBMS1, RBMX, RELN, RFT1, RHOBTB1, RHOU, RNF4, RNF6, RNLS, ROBO2, ROPN1L, ROR2, RPGRIP1L, RREB1, RSL24D1, RSU1, RTN4RL1, RXFP2, SAMM50, SBK1, SCD5, SCGN, SCTR, SDHAF4, SDK1, SEC16B, SFI1, SH2B2, SH2B3, SHQ1, SINHCAF, SLC12A8, SLC16A13, SLC1A2, SLC22A3, SLC25A36, SLC26A9, SLC2A2, SLC30A8, SLC35D3, SLC7A7, SLC9B1, SLC9B2, SLCO6A1, SMAD2, SMAD3, SMARCAD1, SMIM43, SNCAIP, SNX7, SOCS2, SOCS6, SORBS1, SOX11, SPATA18, SPG7, SPHKAP, SPNS3, SPRY2, SPTB, SRBD1, SRGAP2, SRR, SSR1, ST18, ST3GAL3, ST6GAL1, ST6GALNAC3, STAC, STARD9, STAT3, STK32B, STX8, STXBP6, SUGP1, SULT4A1, SUOX, SYK, TACO1, TAF12, TAMM41, TAP2, TBC1D4, TCEA2, TCERG1L, TCF12, TCF4, TCF7L2, TENM3, TEX14, TFAP2B, TGFB1, TGFBR3, THADA, TLCD3B, TLE1, TLE4, TLR1, TM6SF2, TMCC1, TMEM127, TMEM154, TMEM163, TMEM175, TMEM18, TNFRSF11B, TNFRSF6B, TNFSF15, TNFSF18, TNIK, TNRC6A, TP53INP1, TPCN2, TREML2, TRHR, TRIM31, TRIM9, TRIOBP, TRMT9B, TRPM1, TSC22D2, TSHZ2, TSPAN8, TTC39C, TTLL6, TTLL8, TUB, TYK2, UBAP2, UBASH3A, UBE2E2, UBE2Z, UBE3C, UHRF1, UMOD, UNC5C, USP3, USP44, USP46, USP48, VEGFA, VPS26A, VSNL1, VTA1, WDR11, WDR7, WDR72, WFS1, WSCD2, WWOX, XIRP2, XKR6, XYLT1, YKT6, YTHDC2, YWHAH, ZBED3, ZBTB20, ZBTB38, ZBTB46, ZBTB49, ZC3H4, ZFAND3, ZFAND6, ZHX3, ZMIZ1, ZNF169, ZNF257, ZNF34, ZNF365, ZNF587, ZNF608, ZNF664, ZNF665, ZNF775, ZPLD1, ZRANB3, ZZEF1
